Paper: PMC7462744
Source: Rummagene, which extracts columns of genes from supplementary tables. Genes are given as human symbols even where the study used another organism, and not in the table's order.

Column: 41436_2020_830_MOESM1_ESM.docx-0-Gene
Caption: 67 cancer susceptibility genes. The frequencies of each gene tested are described in Table **S1**  Supplementary Information
Genes (13): ATM BRCA1 BRCA2 CDH1 CHEK2 MSH6 MUTYH NBN PALB2 PMS2 RAD51D STK11 TP53

Column: 41436_2020_830_MOESM1_ESM.docx-0-Gene_1
Caption: 67 cancer susceptibility genes. The frequencies of each gene tested are described in Table **S1**  Supplementary Information
Genes (13): BARD1 BMPR1A BRIP1 CDK4 CDKN2A HOXB13 MRE11 NF1 RAD50 RAD51C SDHB SMAD4 SMARCA4

Column: 41436_2020_830_MOESM1_ESM.docx-0-Gene_2
Caption: 67 cancer susceptibility genes. The frequencies of each gene tested are described in Table **S1**  Supplementary Information
Genes (16): BAP1 DICER1 FH FLCN MAX MEN1 MET RET SDHA SDHAF2 SDHC SDHD TMEM127 TSC1 TSC2 VHL

Column: 41436_2020_830_MOESM1_ESM.docx-0-Gene_3
Caption: 67 cancer susceptibility genes. The frequencies of each gene tested are described in Table **S1**  Supplementary Information
Genes (14): AIP BLM CDKN1B FANCC GALNT12 NF2 POT1 PRKAR1A PTCH1 RB1 SMARCB1 SMARCE1 SUFU XRCC2

Column: 41436_2020_830_MOESM1_ESM.docx-2-Gene_Prostate_Specific
Caption: 67 cancer susceptibility genes. The frequencies of each gene tested are described in Table **S1**  Supplementary Information
Genes (12): ATM BRCA1 BRCA2 CHEK2 EPCAM HOXB13 MLH1 MSH2 MSH6 PALB2 PMS2 TP53

Column: 41436_2020_830_MOESM1_ESM.docx-2-Gene_non-Prostate_Specific
Caption: 67 cancer susceptibility genes. The frequencies of each gene tested are described in Table **S1**  Supplementary Information
Genes (14): APC BAP1 BARD1 BRIP1 CDKN2A FANCC FH FLCN MITF MRE11 MUTYH NBN RAD51C SDHD
